Source: Rummagene, which extracts columns of genes from supplementary tables. Genes are given as human symbols even where the study used another organism, and not in the table's order.

Genes (9): CXCL5, UNC13D, CCL11, AZU1, PYCARD, SDCBP, CCL20, CCL15, ELANE
Column: 13023_2022_Article_2238.nxml--Gene_symbol
Caption: eight genes were found to be involved in regulating neutrophils, as shown in Table **2**  Characteristic of hub genes involved in the regulation of neutrophilsUNC13DAZU1SDCBPELANEPYCARDCCL11CCL15CCL20CXCL5

Genes (174): KLHDC2, MAP3K7, DGKH, MRPL14, ZNF573, SLC7A6OS, MAP2K5, ASB7, AASDHPPT, EAF1, NDUFA9, CLK4, PDK3, C2orf69, FASTKD2, TXNRD1, NCDN, B4GALT4, MTPAP, COA4, KHK, SLC30A2, URB2, AKIRIN2, PFDN6, NMT2, ABHD12, CFAP126, WDR54, B3GALNT2, RELCH, TM2D2, RSAD1, LUC7L, XYLT1, NR2F1, DNMBP, GPR75, POLR1H, PCDHB15, INTS12, PDPR, SMC3, LYSMD3, PIK3C3, PIP5K1C, AUTS2, PARN, CHCHD6, ATPSCKMT, GLUD2, TEP1, DPY19L1, ZNF615, MORC2, ZNF672, SOCS7, ZBTB33, ACSS1, TASP1, PUM3, USP13, HERPUD2, STK39, MAML1, PRKCSH, GPC4, MTRES1, FSAF1, ZSCAN25, MDM2, EIF2B2, POLR3B, CSH2, SMARCC1, MSANTD4, RAB4A, THG1L, FZD3, PCMTD2, DAPK2, USP14, SETD6, ABCB7, ICE1, ACAT1, TTC14, DNAJC19, PSMB2, IMPDH1, SUPT16H, RTL6, NEK4, CHD7, MAU2, NKX2-6, MED20, ZBTB8A, CCDC186, CYS1, AGPS, SERTM1, SOS2, NDUFAF5, SLC25A13, TMEM268, MCM3AP, ADORA3, WDR37, SPTLC2, TTC4, RNF34, GPM6B, NDUFS3, COX10, CRYGC, PCGF3, GTPBP10, COL12A1, LIN7A, YARS1, CACNA2D2, TRIP4, NSMCE1, SLC6A17, TYMS, ARG2, ZNF622, DERL1, TRAF6, KCTD18, RBAK, SEC63, BRMS1L, STAT1, WDR36, CMIP, GAPVD1, RXYLT1, CCDC24, PIGH, GTF2E2, STXBP5, LYN, PSEN1, FAM219B, MTERF2, H2AX, MON2, IFT38, RNF41, NMRAL1, ANKH, ZDHHC6, INTS13, TMEM120A, GATAD1, ZKSCAN1, TBC1D23, COA7, KCTD1, TRMT61B, VBP1, TRIM5, EXOSC3, RPA3, USP15, ZNF543, BAG5, FOXJ3, NUDT15, CEP57, ARL16, TRMT6
Column: 13023_2022_2238_MOESM2_ESM.xlsx-Sheet1-Gene
Caption: After normalization of the expression matrix (Fig. **2**)  Additional file 2: Table S2. The top 200 DEGs as shown in Fig. 2 heatmap

Paper: PMC8867641
